Paper: PMC4379455
Source: Rummagene, which extracts columns of genes from supplementary tables. Genes are given as human symbols even where the study used another organism, and not in the table's order.

Column: v1.xml-Table_1-Target
Genes (6): COL4A5 FN1 ITGA2 ITGAV ITGB5 LAMA4
